Paper: PMC11906169
Gene lists read by software from the paper's tables and supplementary files (Rummagene). Names were converted to human gene symbols, whatever the organism studied; row order is not kept.

Column: v1.xml-Table_1-Unnamed_0
Genes (13): ATM, BARD1, BRCA1, BRCA2, CDH1, CHEK2, NF1, PALB2, PTEN, RAD51C, RAD51D, STK11, TP53
